Source: Rummagene, which extracts columns of genes from supplementary tables. Genes are given as human symbols even where the study used another organism, and not in the table's order.

Genes (6): TNPO3 NUP214 NUP88 NUP62 NUP153 NUP98
Column: viruses-14-02503.nxml--Unnamed_1
Caption: with the ingress of the HIV-1 capsid core into the nucleus are listed in **Table 1**  List of nucleoporins and nuclear pore complex (NPC) associated proteins that participate in nucleocytoplasmic trafficking of HIV-1 factorsDuring the import of Viral RNA/Cargo, and proviral DNA integrationNUP153NUP62NUP98NUP88TRN-SR2Pom121Importin α3Export of Viral RNA/Cargo post-integrationNUP214

Paper: PMC9696704
